Paper: PMC3466557 (part 5 of 7)
Gene lists read by software from the paper's tables and supplementary files (Rummagene). Names were converted to human gene symbols, whatever the organism studied; row order is not kept.

Column: cc-11-3472-s05.xls-CDDP-specific-Symbol
Genes (400): AASDHPPT, ABHD12, ABR, ACOT2, ACSS2, ACTB, ACTG1, ADAM9, ADK, AHNAK, AHNAK2, AIG1, AK3, AK5, AKAP8, AKIP1, ALDH1A3, ALDH1B1, ALMS1, AMZ2, ANKRA2, ANKRD11, ANKS1A, ANO6, ANTXR1, ANXA2, AP2A2, ARHGAP26, ASAP2, ASPH, ATMIN, ATP23, ATP6AP2, AUP1, AVEN, B2M, B4GALT5, BABAM2, BAGE, BAK1, BBS9, BCL2A1, BIRC3, BLCAP, BORCS7, BRMS1L, BYSL, C14orf119, C1orf122, C9orf78, CABLES1, CARD9, CASK, CCDC24, CCDC90B, CCL20, CCNG1, CCNJ, CCNK, CD70, CDC42SE2, CDH1, CDKN1A, CEP43, CES2, CHCHD3, CHCHD6, CHST11, CHST12, CHST7, CKB, CLCC1, CLEC16A, CLEC2D, CLMP, CLP1, COG1, COL4A2, COMMD10, COP1, COPRS, CPT2, CRIP1, CRIP2, CRLF1, CSGALNACT1, CTBP2, CTR9, CTSV, CUX1, CWC27, CXCL3, CXorf38, DCBLD2, DCP1B, DDX20, DENND1A, DGAT1, DGCR6L, DNAJC21, DPH6, DPY19L1, DPYSL4, DTX3, DUSP11, E2F7, EFNA1, EIF4EBP1, ELP4, ENOX2, EPHB2, EPS8L2, EVL, EXT1, EZR, F2RL2, FABP5, FAF1, FAM234A, FAM43B, FAS, FAU, FBXL6, FBXO22, FGFBP3, FGFR1, FHIP2B, FLNB, FLYWCH1, FOCAD, FOXA3, FOXL2, FOXN3, FOXP1, FRMD8, FUT8, GABARAPL2, GABRB3, GADD45GIP1, GAMT, GBE1, GLI1, GLIPR2, GNAZ, GNG4, GP1BB, GPC6, GPN3, GPR107, GPR39, GPX1, GRIN2C, GTF2IRD1, GTF3C4, H2BC14, H2BC26, HARS2, HAUS3, HAX1, HCCS, HES1, HES2, HES7, HEYL, HIC2, HIPK2, HLA-B, HLA-C, HMOX2, HSP90AB1, ID3, IFI30, IKBIP, IMMP2L, INPP1, INPP5A, INSL4, IRS1, ITPK1, ITPKA, KANK3, KIAA1586, KLF10, KLHL29, KRTAP4-7, LARS1, LGALSL, LHFPL2, LPCAT1, LRBA, LRRC57, LYRM4, LZTS2, MAPK11, MAT2B, MC1R, ME1, MED13L, MESP1, MGME1, MGST1, MIB2, MICU1, MOSPD1, MR1, MRPL32, MRPL44, MTNAP1, MYO1E, MYO9A, NANOS1, NBEA, NCBP2, NDUFAF1, NDUFAF2, NDUFS4, NEDD4, NEFL, NENF, NKX2-5, NLRX1, NME7, NMI, NPM1, NR1H2, NRCAM, NSUN5, NUDT11, OLA1, OPLAH, OSR2, P2RY2, PAK1IP1, PARD3, PARN, PCBP4, PCCA, PELI3, PHLDA2, PHLDA3, PHPT1, PHYH, PIDD1, PIM2, PLEKHA1, PLEKHF1, PLK3, PLXNB2, PML, POLA1, POLR1H, POLR2D, POLR2H, POLR3GL, PPIF, PPM1D, PPP1CB, PPP1R14B, PPP1R9A, PPP2CB, PPP3CA, PRDM11, PREX1, PRKAB1, PRKAB2, PRKCA, PROCR, PSD3, PSMB8, PSME1, PTK2, PTP4A1, PTPRM, RAB10, RAB2A, RABGAP1L, RBM22, RBM39, RBMXL1, RDH10, REEP2, RFK, RHBDF1, RHOD, RILP, RIN1, ROBO1, RPP25, RRAD, RSRC1, RTL5, SAMD11, SAP18, SDHA, SEC22A, SEC61A1, SEMA3B, SEPTIN9, SERF1A, SERGEF, SESN1, SF3B3, SH2D2A, SH3D19, SIDT2, SIL1, SLC10A4, SLC12A4, SLC22A3, SLC25A15, SLC35F3, SLC39A11, SLC4A11, SLC52A1, SLCO1B3, SMAD2, SMIM3, SNRNP27, SPINT2, STK25, STOM, STX8, SUPT7L, TACC2, TAF9, TBCD, TBL1Y, TCEAL8, TEAD1, TENM2, TFAM, THADA, THAP4, THSD1, THUMPD2, TIMM8A, TIMP1, TM7SF2, TMBIM1, TMEM33, TMEM51, TMEM64, TMEM68, TNFAIP1, TNFRSF10A, TNFRSF14, TOR1A, TP53I3, TP53RK, TRAPPC3, TRIM16, TRIM32, TRIM35, TRIP6, TSLIG3C, TSPYL1, TTC7A, TTC7B, TUBB6, TULP4, TXNDC9, TXNL4B, TYSND1, TYW1, UBA5, UROD, USP9X, VAMP8, VAPB, VAV2, VCL, VDR, VEGFC, VEZF1, VMO1, VMP1, WDR70, WNT7B, XPC, YBX3, ZCCHC10, ZCCHC3, ZDHHC4, ZGPAT, ZMIZ1, ZNF224, ZNF254, ZNF283, ZNF30, ZNF337, ZNF480, ZNF584, ZNF609, ZNF680, ZNF71, ZNF79, ZNF85, ZP3, ZPR1, ZRANB3

Column: cc-11-3472-s05.xls-C2-CER-specific-Symbol
Genes (1563): A1BG, AADAC, ABCA3, ABCB7, ABCD3, ABCF2, ABHD11, ABHD16B, ABI1, ACAA1, ACAD9, ACAT2, ACBD5, ACLY, ACP1, ACSL3, ACTB, ACVR1, ACY1, ADAM17, ADGRG6, ADH5, ADPRM, ADSL, AGMAT, AGO2, AGPAT1, AGPAT5, AGR2, AGRN, AHCY, AHCYL1, AHSA1, AIFM1, AK2, AKAP12, AKAP9, AKR1B1, AKR1B10, AKR1C3, ALDH2, ALDH3A1, ALDH5A1, ALG1, ALG8, AMD1, AMN, AMOTL2, ANAPC1, ANAPC11, ANKHD1, ANKK1, ANKS6, ANLN, ANP32E, ANXA13, AP3D1, AP3M2, APBB2, APEH, API5, APIP, APMAP, APRT, AQP11, AQR, ARAP1, AREG, ARF5, ARFGAP3, ARG2, ARHGEF39, ARID5B, ARIH2, ARL1, ARL16, ARL3, ARL6IP4, ARL6IP6, ARMC7, ARMC9, ARMCX3, ARMCX6, ARPC1A, ARPC2, ASB1, ASB9, ASGR1, ASIC1, ASRGL1, ASXL2, ATF2, ATF3, ATF4, ATP13A3, ATP13A5, ATP1B1, ATP1B3, ATP5F1A, ATP5F1D, ATP5F1E, ATP5IF1, ATP5ME, ATP5MF, ATP5MG, ATP5MK, ATP5PB, ATP5PD, ATP5PF, ATP5PO, ATXN2, ATXN2L, ATXN3, AURKAIP1, AXL, AZI2, B3GNT5, B3GNT6, B4GALT2, B4GALT3, B9D1, BABAM1, BACH1, BAD, BAG2, BAG6, BANF1, BAX, BCAP31, BCAR1, BCCIP, BCL6, BCLAF1, BCR, BDH2, BDKRB1, BEND3, BEND7, BET1, BEX1, BEX3, BEX4, BID, BIN1, BKGD, BLOC1S1, BMERB1, BNIP3L, BOLA2, BRD9, BRI3BP, BRK1, BTG1, BUB1, BUD23, C11orf24, C15orf40, C19orf33, C1QBP, C21orf58, C2CD2L, C3, C3orf18, C3orf52, C5, C5orf15, C6orf62, C9orf40, CA9, CABP7, CANX, CAPN13, CAPRIN2, CARNMT1, CASP6, CASP7, CBL, CBR1, CBR3, CBS, CBX1, CBX3, CBX5, CCDC174, CCDC28A, CCDC50, CCDC80, CCND1, CCNDBP1, CCNE1, CCNG2, CCNL1, CCNQ, CCPG1, CCT2, CCT3, CCT4, CCT5, CCT6A, CCT7, CD300A, CD55, CD59, CD86, CDC123, CDC25A, CDCA2, CDCA3, CDCA7, CDK2AP2, CDK4, CDK5, CDK7, CDKN1C, CDKN3, CDR2, CDV3, CEBPB, CENPM, CENPN, CENPU, CEP170B, CEP55, CERS6, CFAP298, CFH, CGB1, CGRRF1, CHCHD1, CHCHD2, CHEK2, CHID1, CHML, CHMP2A, CIRBP, CISH, CKAP2, CKLF, CKS1B, CLASRP, CLCN3, CLDN1, CLDN11, CLDN12, CLDN3, CLGN, CLIC4, CLIP4, CLK1, CLK3, CLPX, CMTM3, CMTM6, CMTM7, CNN3, CNNM4, CNOT2, CNOT6, CNPY2, CNTNAP2, COCH, COG5, COL11A2, COMMD4, COPB1, COPE, COPS2, COPZ1, COQ3, CORO1C, COTL1, COX20, COX4I1, COX5A, COX5B, COX6B1, COX6C, COX7A2, COX7B, COXFA4, CPS1, CPT1A, CREB3L4, CRISPLD2, CRYZ, CSNK1A1, CSNK1D, CSNK2A2, CSNK2B, CSTF2, CTPS1, CTSC, CUTA, CXCL3, CXCL5, CYB5B, CYC1, CYCS, CYLD, CYRIA, CYSTM1, DAAM1, DACT2, DARS2, DBI, DCAF10, DCAF11, DCAF13, DCAF4, DCBLD1, DCLK3, DCP1A, DCTN3, DCTN6, DCUN1D4, DDB1, DDX10, DDX24, DDX39A, DDX3X, DDX50, DECR1, DENND5A, DERA, DERL1, DERL2, DGCR2, DHCR24, DHFR, DHODH, DHRS4, DHX9, DKK1, DLD, DLG1, DLGAP4, DNAJC11, DNAJC12, DNMT1, DOK4, DOLK, DONSON, DORIP1, DPH3, DPM3, DPP8, DRD2, DSN1, DSP, DSTN, DUSP4, DVL1, DYNC1I2, DYNLRB1, DYNLT3, DYRK4, EBNA1BP2, EBP, EBPL, ECH1, ECHDC1, ECHS1, EDARADD, EDEM3, EEF1A1, EEF1E1, EEF2, EFCAB14, EGLN1, EGLN3, EHD4, EID1, EID2, EIF1, EIF1AX, EIF1B, EIF2AK3, EIF3D, EIF4A1, EIF4A2, EIF4B, EIF4EBP3, EIF4G2, EIF4H, ELAVL1, ELF3, ELOB, ELOC, ELP2, ELP3, EMILIN3, ENO1, ENOSF1, ENTREP1, ENY2, EOLA1, EPB41L1, EPC1, EPHX1, EPHX2, ERBB2, ERH, ERICH5, ESCO2, ESPL1, ESYT2, ETFB, ETFDH, ETHE1, ETS2, EWSR1, EXOC7, EXOSC2, EXOSC3, EXOSC7, F2, FADS1, FAM107B, FAM20B, FAM216A, FAM3C, FAM50A, FAM76B, FAM81A, FANCC, FANCD2, FANCE, FANCI, FANCL, FBL, FBXL4, FBXO16, FBXO25, FBXO32, FBXO42, FBXO7, FBXO9, FDPS, FEN1, FERRY3, FGFR1OP2, FGL1, FH, FIBP, FIP1L1, FIS1, FKBP1A, FKBP3, FLCN, FLII, FMC1, FNBP4, FNDC3A, FNTA, FOXC1, FOXD1, FOXJ3, FOXM1, FRMD4A, FST, FTMT, FTSJ3, FXYD2, FYB1, FZD5, G3BP1, GAB2, GABARAPL1, GABRE, GALK1, GALM, GALNT1, GALNT11, GALNT18, GANAB, GAR1, GAREM1, GARRE1, GAS2L1, GATA6, GATAD1, GATD1, GCC1, GCC2, GCSH, GET1, GFM1, GFPT2, GGCT, GGCX, GH2, GIPR, GIT2, GK, GKAP1, GLA, GMEB1, GMNN, GMPPA, GMPPB, GNA13, GNAI3, GNB5, GNL3L, GNPNAT1, GOLGA2, GOLGA4, GOLGA5, GOLGA6A, GOLGA8A, GOLGA8F, GOLGB1, GOLPH3L, GON7, GOPC, GOT1, GOT2, GPI, GPR78, GPSM1, GPX2, GPX4, GRAMD1C, GRB10, GRPEL1, GRWD1, GSTO1, GSTP1, GTF2F2, GTF2H5, GTF2I, GTF3C6, GTPBP2, GTPBP4, H1-2, H2AC20, H2AC7, H2AC8, H3-3A, H3-3B, H3C1, H3C11, H3C14, H3C2, H3C3, H3C6, H3C7, H3C8, H4C11, H4C14, H4C6, H4C8, H4C9, HACD1, HACD3, HAGH, HARS1, HAUS1, HAUS6, HAUS8, HBP1, HCFC1R1, HDAC2, HDAC5, HDLBP, HECA, HENMT1, HEXB, HEXIM1, HEXIM2, HGS, HHIPL2, HIBCH, HIGD1A, HIVEP2, HK2, HKDC1, HLTF, HMBS, HMGB1, HMGN1, HMGN2, HMGN3, HMGN4, HNRNPA3, HNRNPD, HNRNPK, HNRNPM, HOXA3, HPGD, HPS1, HRK, HS1BP3, HSBP1, HSD17B10, HSD17B12, HSPA13, HSPA14, HSPBAP1, HSPBP1, HSPD1, HSPE1, HTATIP2, IBTK, ICMT, IDH3B, IGBP1, IGFBP1, IGFBP2, IGFBP7, IL13RA1, IL18, IL1R2, IL6R, ILF2, ILF3, ING3, INHBA, INSIG2, INTS10, INTS8, IQGAP1, IRF2, IRS2, IRX5, ISG20, ISOC2, ITCH, ITGAE, ITGB3BP, ITM2C, ITSN2, JKAMP, JMJD1C, JOSD1, JOSD2, JPT1, JPT2, JUN, KATNA1, KBTBD11, KCMF1, KCNK1, KCNS3, KDELR2, KDM3A, KDSR, KHK, KHNYN, KHSRP, KIAA0319, KIDINS220, KIF11, KIF16B, KIF18A, KIF4A, KIZ, KLC1, KLF11, KLF2, KLF4, KLF6, KMT2A, KPNA4, KRABD4, KRT10, KRT18, KRT8, KRT83, KYNU, L3HYPDH, L3MBTL2, LAMP2, LAPTM4B, LARP1B, LARP6, LARS2, LCE1A, LCE3B, LDHA, LDHB, LETMD1, LGALS2, LGALS8, LIMS1, LIN37, LMAN1, LMAN2L, LMNA, LMO7, LNX2, LPIN1, LPIN2, LPXN, LRFN1, LRP8, LRPAP1, LRRC2, LRRC37B, LRRC41, LRRC42, LRRFIP2, LSM1, LSM3, LSM4, LSM5, LSM7, LTBP4, LUC7L3, LURAP1L, LYAR, MACROH2A1, MAGEA1, MAGEA12, MAGEA2, MAGED1, MAGED2, MAN2B1, MANEAL, MAP3K10, MAP3K20, MAP4K5, MAP7, MAPK14, MARCHF9, MARCKSL1, MBD3, MBD6, MBOAT7, MCM10, MDH2, MDM4, MEA1, MECP2, MED29, MED4, MED9, MESD, METTL27, MEX3C, MFRP, MFSD12, MGST2, MGST3, MIB1, MICAL1, MICALL2, MICOS10, MID1, MIF, MINDY2, MIPEP, MLLT10, MLLT11, MLYCD, MMP1, MMP10, MNT, MOB4, MOCOS, MOCS2, MORN2, MPC2, MPDU1, MPHOSPH6, MRFAP1, MRFAP1L1, MRM3, MRPL11, MRPL13, MRPL14, MRPL17, MRPL20, MRPL22, MRPL24, MRPL28, MRPL3, MRPL35, MRPL36, MRPL4, MRPL40, MRPL42, MRPL50, MRPL51, MRPL52, MRPL55, MRPS11, MRPS15, MRPS17, MRPS18C, MRPS21, MRPS27, MRPS7, MRTO4, MSANTD3, MSN, MSRB1, MSRB2, MT-CO1, MT-ND1, MT-ND2, MT-ND3, MT-ND4, MT-ND6, MTCH1, MTDH, MTERF4, MTFR2, MTHFD2, MTMR1, MTMR3, MTPN, MVD, MXD1, MXI1, MYCBP, MYLIP, MYO15B, MYO1C, N4BP3, NAE1, NAGK, NAMPT, NAPRT, NASP, NAXE, NBR1, NCBP1, NCK1, NCKAP5L, NCLN, NCOA7, NDST2, NDUFA1, NDUFA10, NDUFA11, NDUFA12, NDUFA13, NDUFA7, NDUFA8, NDUFA9, NDUFAB1, NDUFAF5, NDUFB1, NDUFB2, NDUFB3, NDUFB4, NDUFB6, NDUFB7, NDUFB8, NDUFB9, NDUFC1, NDUFS3, NDUFS5, NDUFS6, NDUFS7, NDUFS8, NEDD4L, NEDD8, NEK2, NELFA, NF2, NFE2L1, NFIL3, NFU1, NGLY1, NHERF1, NHP2, NIBAN1, NICN1, NIPSNAP1, NIT1, NKD2, NMD3, NME1, NME4, NMT1, NOL11, NOL6, NOLC1, NOP56, NPM3, NPRL3, NPTX1, NR1D1, NR1D2, NR4A3, NRAS, NRBF2, NREP, NSD2, NSF, NSMCE1, NT5C3A, NTHL1, NTMT1, NTN4, NTS, NUCB2, NUCLEOLIN, NUDC, NUDCD1, NUDT1, NUDT16L1, NUDT6, NUP37, NUP98, NUS1, OAS3, OAT, OAZ1, OAZ2, OCLN, OGA, OGT, OIP5, OPA1, OPTN, OSBP, OSBPL10, OSBPL6, OSTC, OTOF, OTUD1, PABPC1L, PAFAH1B3, PAGR1, PALLD, PAQR3, PAQR5, PARK7, PARP1, PARP6, PBLD, PCBD1, PCDH9, PCNX2, PCYOX1, PDAP1, PDCD5, PDCD6, PDCD6IP, PDCL3, PDE4B, PDE4DIP, PDHB, PDIA5, PDSS1, PDXK, PDZD7, PER1, PFDN6, PFKM, PGAM1, PGK1, PGM2L1, PGM3, PGRMC2, PHB1, PHF10, PHF21A, PHF3, PHKA2, PIF1, PIGA, PIGC, PIK3R5, PIM1, PIM3, PITPNB, PJA2, PKMYT1, PLAGL2, PLAUR, PLCB2, PLD1, PLEKHG3, PLEKHM1, PLPP6, PLXND1, PMM1, PMP22, PMPCA, PMVK, PNKD, PNPT1, PNRC1, POGLUT2, POLR1D, POLR1G, POLR2C, POLR2L, POLR3C, POLR3D, POLR3E, POLR3H, POLR3K, PON3, POP4, PPDPF, PPFIBP2, PPIA, PPIAL4A, PPID, PPIL1, PPIL2, PPM1F, PPP1R18, PPP1R7, PPP2R2A, PPP2R5B, PPP3CC, PPP6R1, PPT1, PRADC1, PRAME, PRDM4, PRDX1, PRDX3, PRDX4, PRDX5, PRELID3A, PRIM1, PRKAG2, PRKX, PRMT1, PRMT2, PRORP, PROS1, PRPF31, PRPF38A, PRPH, PRPS1, PRPS1L1, PRSS23, PRXL2A, PSAT1, PSEN1, PSEN2, PSKH1, PSMA3, PSMA4, PSMA5, PSMA6, PSMA7, PSMB1, PSMB2, PSMB3, PSMB4, PSMB5, PSMB6, PSMB9, PSMC1, PSMC3, PSMC5, PSMD12, PSMD14, PSMD2, PSMD6, PSME3, PSPC1, PSPH, PTDSS1, PTGR1, PTGS2, PTOV1, PTP4A2, PTPN11, PTPN18, PTPN2, PTPN21, PTPRH, PTTG2, PUDP, PVR, PXMP4, PYCR2, QPCT, QTRT2, RAB11A, RAB11FIP5, RAB1A, RAB32, RAB39B, RAB3GAP1, RAB3IL1, RAB43, RAB4A, RAB5IF, RABAC1, RABEP1, RABGEF1, RABGGTB, RABIF, RABL6, RALA, RALGAPA1, RAN, RANBP3, RAP2C, RAPGEF2, RAPH1, RARS1, RASEF, RASSF2, RB1CC1, RBCK1, RBKS, RBM12, RBM17, RBM22, RBM8A, RBX1, RCL1, RER1, RFFL, RFT1, RFWD3, RFX5, RFXANK, RGPD8, RGS10, RHOA, RHOBTB1, RHOF, RICTOR, RIDA, RIMS3, RIOK3, RIPK2, RIPK4, RMC1, RNASE4, RNASEH1, RNASEH2C, RNASET2, RNF115, RNF14, RNF157, ROM1, RP9, RPA2, RPA3, RPA4, RPL10, RPL12, RPL13, RPL18A, RPL28, RPL7, RPL9, RPLP0, RPS19BP1, RPS26, RRAS, RRAS2, RRP1B, RRP7A, RSF1, RSL1D1, RSPH3, RSRP1, RTCA, RTEL1, RTF1, RTN4RL1, RUBCN, RUVBL1, RWDD2A, RWDD4, RXRA, S100A10, S100A11, S100A3, S100A4, SACK1D, SAMD10, SAMM50, SAP30BP, SARS2, SBNO1, SCAMP5, SCARB1, SCFD1, SCLY, SCO1, SCP2, SCYL2, SDCBP, SDF2, SDHAF3, SDHB, SDHD, SEC11C, SEC14L1, SEC14L4, SEC23B, SEC24B, SEC24D, SEC31A, SEH1L, SEL1L, SELENBP1, SELENOS, SELENOT, SERBP1, SERINC1, SERPINB8, SETDB1, SF3A1, SFN, SFRP1, SFRP4, SGK3, SGO2, SH3BGRL, SH3BGRL3, SH3BP5, SH3GLB1, SHC2, SHCBP1, SHMT1, SIGMAR1, SIRT1, SIRT7, SKA2, SKIC3, SKP1, SLC20A1, SLC22A5, SLC25A14, SLC25A25, SLC25A29, SLC25A3, SLC25A36, SLC27A1, SLC27A2, SLC33A1, SLC33A2, SLC35B2, SLC35E4, SLC38A2, SLC38A6, SLC39A13, SLC39A8, SLC3A2, SLC45A4, SLC7A7, SLIRP, SLK, SLTM, SLU7, SMAD4, SMARCA4, SMARCAL1, SMC1A, SMG1, SMIM11, SMIM29, SMOC1, SMOX, SMPD3, SMPDL3A, SMUG1, SNAPC2, SNF8, SNN, SNRNP70, SNRPA, SNRPA1, SNRPC, SNRPD2, SNRPE, SNRPF, SNRPG, SNU13, SNURF, SNX2, SNX7, SNX9, SOD1, SORD, SP100, SPCS1, SPCS2, SPEG, SPIRE1, SPPL3, SPTBN1, SPTLC2, SQOR, SREK1IP1, SRP54, SRP72, SRP9, SRPK2, SRPRA, SRSF1, SRSF10, SRSF2, SRSF3, SRSF5, SRSF6, SRSF7, SRSF9, SSB, SSBP1, SSR2, SSU72, ST3GAL1, ST3GAL5, STAG2, STARD13, STARD3NL, STAT4, STIP1, STK38L, STOML2, STRAP, STRN3, STX1A, STX3, STX5, SUB1, SUCLG1, SULF2, SULT1A2, SULT1A3, SUMO3, SUPT16H, SUSD2, SUV39H2, SUZ12, SVIL, SYF2, SYNE1, SYNM, SYVN1, TACC3, TAF1A, TAF1C, TAF1D, TAFA5, TAGLN2, TALDO1, TAOK3, TARBP2, TARDBP, TBC1D14, TBC1D3, TBC1D31, TCF7, TCP1, TCP11L1, TDP2, TEF, TEFM, TERF2IP, TEX10, TF, TFG, TFPI2, TGDS, TGOLN2, THBS1, THEM5, THOC7, THRA, TIAL1, TICRR, TIMM13, TIMM23, TIMM8B, TIMMDC1, TIPRL, TJP1, TLE1, TM4SF18, TM4SF4, TMA7, TMCC1, TMED10, TMEFF2, TMEM147, TMEM14A, TMEM14B, TMEM186, TMEM205, TMEM37, TMEM39A, TMEM50A, TMEM86B, TMEM97, TMF1, TMPO, TMSB4X, TMX1, TMX2, TNFAIP8, TNIP1, TNKS, TNR, TNS4, TOM1L1, TOMM20, TOMM40L, TOMM5, TOP1MT, TOPBP1, TPI1, TPM1, TPM3, TRA2A, TRAPPC4, TRERF1, TRIB1, TRIB3, TRIM11, TRIM25, TRIM4, TRIM6, TRIP11, TRIP4, TRMT10C, TRMT5, TRMU, TRUB1, TSEN15, TSEN2, TSG101, TSLIG1, TSPAN14, TSPAN4, TSPAN6, TTC13, TTC19, TTLL3, TUBA1B, TUBA1C, TUBA4A, TUBB2A, TUBB3, TUBB8, TUFM, TXN, TXN2, TXNDC11, TXNDC15, TXNDC17, TXNL4A, TXNRD1, U2AF1, UBAC1, UBALD2, UBE2C, UBE2I, UBE2L3, UBE2N, UBE2S, UBE2V1, UBE2V2, UBL5, UBOX5, UBP1, UBQLN2, UBR7, UFD1, UGCG, UHRF2, ULK1, UNKL, UPF1, UPP1, UQCR10, UQCR11, UQCRC1, UQCRFS1, UQCRH, URB1, URM1, UROS, USO1, USP16, USP18, USP3, USP31, USP35, USP6, UTP25, VAT1, VAV3, VCF2, VCP, VDAC1, VDAC3, VHL, VIM, VIRMA, VPS28, VPS35, VRK2, WARS2, WASHC4, WDR1, WDR18, WDR26, WDR3, WDR33, WDR41, WDR45, WDR77, WDR82, WDR97, WIPF2, WIPI1, WNT2B, WRN, WTAP, WWTR1, XBP1, XPO1, XRCC5, XRCC6, YBX1, YIPF4, YPEL2, YPEL4, YWHAB, YWHAE, YWHAQ, YY1AP1, ZBED1, ZBTB21, ZC3H6, ZCCHC17, ZCCHC2, ZCCHC7, ZDHHC16, ZFAND2B, ZFAND5, ZFAND6, ZFP62, ZFYVE1, ZFYVE27, ZMPSTE24, ZNF133, ZNF227, ZNF276, ZNF277, ZNF354A, ZNF395, ZNF462, ZNF473, ZNF524, ZNF552, ZNF555, ZNF587, ZNF598, ZNF697, ZNF707, ZNF710, ZNG1A, ZNRF3

Column: cc-11-3472-s05.xls-CdCl2-specific-Symbol
Genes (688): AAR2, ACAA2, ACO2, ACTL6A, ACTL8, ACTR10, AEBP2, AHCTF1, AIMP1, AKR1C1, ALDOA, ALG5, ALPK2, ALS2CL, ANAPC4, ANAPC5, ANKRD10, ANP32B, AP5Z1, APEX1, ARFIP2, ARHGAP17, ARHGEF18, ARPC1B, ATF2, ATF7IP2, ATG5, ATIC, ATL2, ATP5ME, ATP6V0A1, ATP6V0B, ATP6V0C, ATP6V0D1, ATP6V0E1, ATP6V1A, ATP6V1C1, ATP6V1D, ATP6V1E1, ATP6V1E2, ATP6V1F, ATP6V1G1, ATP6V1H, ATR, ATRAID, AVPI1, AZIN1, B3GALNT2, B4GALT1, B4GALT2, BAG3, BAG5, BAIAP2, BAIAP2L2, BANP, BARD1, BAZ1A, BAZ1B, BBX, BCKDK, BIRC2, BLMH, BLTP2, BLVRA, BNIP3, BOLA1, BOP1, BPGM, BRD7, BTN2A2, BUD31, C5orf24, C8orf33, CAD, CALCB, CALR, CAMK2G, CAMTA2, CAPRIN1, CARHSP1, CASP9, CAST, CCDC167, CCDC6, CCDC88B, CCL26, CCN1, CCNA2, CDC26, CDCA7L, CDH15, CDKN1B, CDKN2C, CDKN2D, CDT1, CEMIP, CENATAC, CEP15, CEP72, CERS2, CFAP97, CFD, CHCHD4, CHEK1, CHKA, CHMP1B, CHMP2B, CHMP4C, CHSY1, CHTOP, CIAO1, CKAP5, CLIC1, CLN3, CLNS1A, CLU, CNBP, CNOT10, COL7A1, COLEC11, COMMD9, COMTD1, COPS3, COPS4, COQ5, CORO1C, COX7A2L, COXFA4L3, CPSF4, CRELD2, CREM, CRIPT, CRYAB, CTBP1, CTDSP1, CTDSP2, CTSA, CTSZ, CUL1, CYB5R3, CYB5R4, CYFIP1, CYP51A1, D2HGDH, DAD1, DARS1, DBN1, DCTN2, DDRGK1, DDX1, DDX47, DDX54, DEDD2, DEGS1, DENND3, DEXI, DHX16, DHX30, DIAPH1, DIMT1, DKC1, DLG5, DLST, DLX4, DNAJA3, DNAJB11, DNAJB4, DNAJB6, DNAJC2, DNAJC9, DRAP1, DRG1, DTWD1, DUSP12, DUSP16, DYNC1LI2, ECI1, EHD2, EIF2B4, EIF2S2, EIF3F, EIF3H, EIF5, EIF5B, ELAC2, EML4, EMP1, ERP29, EXOSC10, EXOSC9, EXT2, F11R, FAF2, FAHD2A, FAIM, FAM117A, FAM13B, FAM156A, FAM20C, FAM86B1, FAM89A, FARSB, FASTK, FBXL15, FBXL19, FBXO17, FBXO21, FBXO41, FBXW5, FJX1, FKBP11, FKBP2, FLOT1, FOSL2, FOXA2, FOXF2, FOXQ1, FUBP1, FUOM, FXR1, FZD2, G3BP2, GADD45B, GCLC, GCNA, GEMIN7, GET4, GGA1, GGNBP2, GHITM, GJC2, GLB1, GLIPR1, GLRX3, GLS, GMPS, GNA11, GNE, GNL3, GNPDA1, GNPTG, GNRH2, GPBP1, GPD1L, GPN1, GTPBP1, GYG1, GZF1, H1-4, HARS2, HAUS6, HDAC7, HDDC3, HEATR1, HECTD1, HES1, HEXA, HGH1, HIKESHI, HIPK1, HKDC1, HLA-F, HLA-G, HMGCS1, HNF1A, HNRNPA1, HNRNPDL, HNRNPF, HNRNPH1, HNRNPU, HNRNPUL1, HP1BP3, HPS5, HS6ST1, HSPA1A, HSPA6, HSPB1, HTATSF1, HTRA1, IDS, IER2, IER3, IER5, IFT22, IGF2R, IK, IMMT, IMPA1, IMPDH1, INAVA, INSIG1, INTS15, IPO4, ITGA7, ITGAV, ITGB1BP1, ITGB5, JADE1, JAGN1, JPH3, JTB, KAT5, KBTBD4, KCNK5, KCTD11, KCTD3, KDM3B, KEAP1, KIAA0232, KIAA2013, KIF2A, KIF3C, KIFBP, KLHDC2, KLHL18, KPNB1, KRAS, KRT15, LAMB2, LAMC2, LAMTOR3, LAMTOR5, LASP1, LEO1, LIN7B, LMO2, LOC389831, LPGAT1, LRFN3, LRRC14, LRRC8A, LSM14A, LSM8, LTAP1, LTBR, LUC7L2, LY6K, M6PR, MAEA, MAFG, MALSU1, MAP2K1, MAP3K6, MAPK1IP1L, MAPKAPK5, MAPT, MBD1, MBTPS1, MCRIP2, MCTS1, MDP1, MED10, MED22, MED6, MEGF8, MELK, METAP2, METTL1, METTL5, METTL9, MGRN1, MICB, MIMS1, MLC1, MMD, MMS19, MOB4, MPG, MROH6, MRPL15, MRPL41, MRPL48, MRPL57, MRPL58, MRPL9, MRPS2, MRPS23, MRPS33, MRPS5, MRPS9, MSX1, MT1A, MTCP1, MTERF4, MTFP1, MTHFS, MTIF2, MTR, MUC5AC, MUS81, MVK, MYC, MYL6B, MYO19, MYO1B, MYOM2, NAGPA, NAT9, NAV2, NDFIP1, NDUFAF4, NEO1, NFKBIB, NHSL3, NIBAN2, NKAP, NOC3L, NOL3, NOL8, NOSIP, NR3C1, NRG1, NSD2, NSMAF, NSUN2, NUCKS1, NUDT22, NUP43, ODC1, OS9, OSBPL3, OSCAR, OXTR, P4HA2, P4HB, PA2G4, PAIP1, PAQR7, PARP2, PARP4, PCBP1, PCID2, PCM1, PDCD7, PDRG1, PDS5A, PGAP4, PHB2, PHF13, PHF8, PHIP, PI4KB, PIGY, PLA2G4A, PLAU, PLEKHJ1, PM20D2, PODXL, POLD4, POMGNT2, PPIC, PPOX, PPP1CC, PPP1R10, PPP1R16A, PPP2CA, PPRC1, PRDX5, PRMT5, PROP1, PRPF38A, PRPSAP1, PSIP1, PSMD3, PSMG2, PTGES3, PTPMT1, PTPN12, PTPRF, PTS, PUF60, PUS1, PUS7, PUSL1, PWP1, RAB31, RAB34, RAB3B, RAB3IP, RABL6, RAD21, RAD23B, RAD50, RAD51, RALBP1, RASIP1, RBM17, RBM18, RBM25, RBM26, RBMX, RCHY1, RCN1, RCOR1, RDH11, RDH14, RHBDF2, RHOF, RIOX1, RMND5A, RND3, RNF114, RNF135, RNF26, RNF7, RNH1, RPF2, RPL26L1, RPP25L, RPS7, RPUSD2, RRP1, RRP8, RRS1, RSAD1, RSL24D1, RTCB, RUFY1, RYBP, S100A2, S100PBP, SAAL1, SACM1L, SCNM1, SCPEP1, SEC61B, SEC61G, SELENOW, SEMA4C, SERPINB1, SERPINE1, SERTAD2, SETX, SF3A1, SF3B1, SF3B3, SFXN1, SGSH, SIRT3, SKA3, SLAMF7, SLC16A5, SLC25A22, SLC25A28, SLC26A11, SLC2A4RG, SLC35G2, SLC3A1, SLC44A1, SLC5A12, SLX1B, SMARCC2, SMARCE1, SMC3, SMPD4, SNAI1, SNRNP200, SNRNP48, SNRPB2, SNX1, SNX17, SNX3, SNX8, SORBS3, SPANXA1, SPANXB1, SPANXD, SPHK1, SPHK2, SRI, SRSF11, SRXN1, ST13, STC2, STEAP3, STK24, STK39, STX4, TAF7, TAGLN, TAMM41, TARS1, TBC1D14, TBC1D20, TBC1D7, TBC1D8, TBC1D9B, TCEAL3, TCEAL4, TCF3, TCTN3, TDG, TEDC1, TFCP2, TFPT, TGM2, THAP1, THG1L, TIA1, TIGD5, TIGD6, TIMM10B, TIMP2, TM9SF1, TMEM101, TMEM121, TMEM167A, TMEM230, TMEM54, TMEM79, TMEM87A, TMUB1, TMX4, TNNI3, TOE1, TPD52, TPM4, TPST2, TPT1, TRA2B, TRAF7, TRIM24, TRIM28, TRIM7, TRMO, TSEN34, TTC1, TTC32, TTLL12, TUBB, TUBB3, TUBB6, TYW3, U2SURP, UBA2, UBB, UBC, UBE2H, UBE2K, UBQLN1, UBR4, UBXN8, UCK2, UFC1, UNC50, UPF3A, USP1, USP11, USP22, USP7, USPL1, UTP11, VMA12, VPS72, VTI1B, WDR12, WDR20, WDR55, WDR75, WWC3, XRCC1, YARS2, YIPF3, YIPF5, YLPM1, YRDC, YTHDF1, YTHDF2, YTHDF3, ZBTB45, ZBTB5, ZC3HAV1L, ZFP36L2, ZFTRAF1, ZNF114, ZNF143, ZNF207, ZNF217, ZNF219, ZNF24, ZNF395, ZNF398, ZNF48, ZNF592, ZNF646, ZNF77, ZNHIT1, ZNRD2

Column: cc-11-3472-s05.xls-CDDP_-_C2-CER-Unnamed_2
Genes (259): ABCC1, ABCC3, ABHD12, ABTB3, ACKR3, ACOT7, ACTB, ACTG1, ADCK2, ADCY3, ADGRL1, AEN, AGPAT3, AKR1C1, ALDH1A1, ALG14, ANXA11, AOPEP, AP2A2, ARMCX6, ARPP19, ARVCF, ASPH, ASPM, ASTN2, ATP1B1, ATP2A2, ATXN10, B4GALT4, BBC3, BIRC5, BRCA1, BTG3, C18orf21, C1GALT1C1, C1QTNF6, C1orf50, CADM1, CAMK2N1, CAPN10, CAPN15, CCDC90B, CD24, CD99L2, CDADC1, CDK6, CDR2L, CELSR1, CEP20, CEP95, CFHR1, CGGBP1, CGRRF1, CHCHD3, CIT, CKS2, CLMB, COL18A1, CPLX2, CR2, CSNK1E, CXCL2, CXCL8, CYB5A, CYP24A1, DCBLD2, DCDC2, DDIT4, DDR1, DHRS3, DHRS7, DHX15, DLC1, DPY19L1, DPYSL2, DPYSL5, DRAM1, DYRK3, E2F1, E2F2, EFCAB11, EFNA1, EML4, EPAS1, EPN2, ERGIC1, FAM53C, FBLN1, FDFT1, FKBP9, GADD45A, GAL3ST1, GALNT14, GDF15, GINS2, GPRC5C, GRB14, GRK5, GSR, H2BC15, H4C2, H4C3, H4C4, HACD2, HDAC4, HGD, HIP1R, HLCS, HMOX1, HNRNPA2B1, HNRNPA3, HPCAL1, HPRT1, HSP90AA1, HSPA8, ID1, ID2, IGFBP3, IGFBP4, IKBIP, ILDR1, ILF3, IMPA2, INHBB, IQGAP2, IRF5, IRF7, IRX3, ISCU, ITGB1, ITPKC, KCTD1, KLC3, KRT18, KRT7, KRT80, LGALS3, LGR4, LOXL2, LRP10, LRRC20, LSM11, MALL, MAN2A2, MCM3, MCM5, MCM6, MCM7, MED19, MGAT5B, MLPH, MPRIP, MSH6, MSRA, MYLK, MYO10, NFIA, NFKBIE, NNMT, NQO2, NR0B1, NRIP1, NRP1, NTRK3, NUCKS1, NUDT4, NUPR1, OGFRL1, P4HA3, PABPN1, PAFAH1B1, PAICS, PARD3, PBX1, PCSK5, PDLIM5, PDXK, PELO, PFKFB3, PFKP, PHF19, PHKB, PHLDB3, PIERCE2, PLCE1, PLCXD1, PLEKHO1, PLIN2, PLOD2, PLS3, PMAIP1, PMEPA1, PPA2, PRC1, PTP4A2, RAB21, RAB24, RDX, RELB, RHCG, RMP64, RNF113A, RNFT2, RPP21, RSPO3, SAE1, SAPCD2, SAT1, SCARB2, SCD, SELENOM, SERTAD1, SIPA1L3, SLC25A13, SLC2A1, SLC7A5, SLIT3, SNX5, SOD2, SPAAR, SPIDR, SREBF1, STK17A, SULT2B1, SUMF1, SYTL5, TAP1, TBCD, TBX2, TEP1, TESC, TESK1, TGFBI, TICAM1, TKT, TMEM141, TNFRSF10B, TNFRSF1A, TNS3, TPCN1, TPD52L1, TPM1, TRA2B, TRAPPC2B, TRIM8, TTC9C, UBFD1, UBIAD1, UGT1A6, UHRF1, UNG, WDR4, WHAMM, WWC1, ZFYVE1, ZNF195, ZNF446, ZNF593, ZNF7

Column: cc-11-3472-s05.xls-CDDP_-_CdCl2-Unnamed_2
Genes (121): ABCC3, ABTB3, ADCY3, AGPAT3, AKR1C1, AMIGO2, ANXA11, AOPEP, ARFGAP1, ASPH, ATP1B1, ATP2A2, B4GALT4, BIRC5, BLOC1S2, BRCA1, CAMK2N1, CCN1, CD24, CD99L2, CDKN1A, CIT, COMMD1, CPLX2, CYB5A, CYP24A1, DCBLD2, DNTTIP2, DPY19L1, E2F1, E2F2, EML4, EPAS1, EPN2, EREG, GADD45A, GAL3ST1, GALNT14, GDF15, GINS2, GRB14, GSR, H1-3, H2BC15, H4C13, H4C2, H4C3, H4C4, HGD, HLA-C, HNRNPA2B1, HOXC13, HSPA4L, HYPK, ID1, IGFBP3, INHBB, ISG15, ITGB1, KCTD1, KLF13, KPNB1, KRT18, LAMB1, LGR4, LRRC20, MALL, MAP4, MAP7, MCM3, MCM5, MCM6, MCM7, MET, MID1, MLPH, MPST, MSH6, NFIA, NNMT, NRIP1, NRP1, NUCKS1, NUPR1, PBX1, PC, PCSK5, PELO, PEX14, PGD, PHKB, PLCE1, PLCXD1, PMAIP1, RAB21, RAI1, RDX, RPL22L1, RPS6KA3, RRAD, RSPO3, SAPCD2, SAT1, SERTAD1, SLC22A23, SLC7A11, SRA1, SRGAP2, SRP14, TBCD, TCF12, TESC, TKT, TNFRSF1A, TNS3, TXNL4A, UGDH, UHRF1, WDR81, ZFP36L1, ZNF195

Column: cc-11-3472-s05.xls-C2-CER_-_CdCl2-Unnamed_2
Genes (692): ABCB10, ABCC3, ABHD5, ABL2, ABTB2, ABTB3, ACBD3, ACOT2, ACOX2, ACSS1, ADCY3, AGPAT3, AHR, AJUBA, AKAP1, AKAP17A, AKR1B10, AKR1C1, ALDH3A2, ALDH7A1, ALYREF, AMD1, ANAPC1, ANGPTL4, ANP32E, ANTKMT, ANXA11, ANXA4, ANXA5, AOPEP, AP1M2, AP2B1, APOL2, ARF3, ARHGAP1, ARHGAP11A, ARL6IP1, ARPC5L, ARV1, ASB13, ASNS, ASPH, ATAD2, ATF3, ATG12, ATP1B1, ATP2A2, ATP5MC1, ATP5MC2, ATP5MC3, AURKA, B4GALT4, BAG1, BANP, BASP1, BCL3, BCS1L, BEX2, BIN1, BIRC5, BLMH, BOLA3, BRAT1, BRCA1, BRCC3, BRI3, BRI3BP, BRMS1, C19orf33, C1S, CALM1, CALM2, CALM3, CAMK2N1, CAT, CAV1, CBX1, CCDC34, CCDC85B, CCDC88A, CCL2, CCNB1, CCNB1IP1, CCNB2, CCND3, CD24, CD44, CD99L2, CDC20, CDC23, CDC45, CDCA3, CDCA7, CDCA8, CDK2AP1, CDRT4, CEBPD, CEBPG, CEMIP2, CENPA, CENPE, CENPF, CENPW, CGREF1, CHAF1A, CHAF1B, CHD1L, CHGB, CHTF18, CHTOP, CIT, CKLF, CLCN6, CLIC4, CLK1, CMC2, CNP, COA3, COASY, COG2, COG3, COG8, COPS6, COX11, COX16, CPAP, CPEB4, CPLX2, CPSF3, CPSF6, CREM, CRTC2, CSE1L, CSNK1A1, CTBP1, CTNNA1, CTNNB1, CTSL, CUL1, CXCL1, CXXC5, CYB5A, CYP24A1, CYREN, CYTH1, DBF4, DCBLD2, DCLRE1A, DCTN4, DCTPP1, DDB2, DDC, DDIT3, DDX23, DDX28, DDX46, DEXI, DHFR, DHRS2, DHX9, DLGAP5, DMAC1, DNAJB2, DNAJB9, DPF2, DPM1, DPY19L1, DROSHA, DSCC1, DTL, DTYMK, DUSP1, DUSP5, DUT, DYNC1H1, DYNC2I2, DYNLL1, E2F1, E2F2, EAF1, ECI2, ECT2, EDN1, EED, EEIG1, EFHD2, EIF3B, EIF4A1, EIF4EBP2, ELAC2, ELAVL1, ELL2, EMC2, EML4, EMP2, ENDOD1, ENDOG, ENTREP3, EPAS1, EPDR1, EPN2, ERLIN1, ESYT2, EXO1, EXOSC8, EZH2, F12, FA2H, FADD, FADS2, FAM110A, FAM111A, FAM241B, FAM24B, FAN1, FANCA, FANCG, FANCI, FASTKD2, FERMT1, FGFR3, FHL2, FICD, FITM2, FN3KRP, FNTB, FOS, FSAF1, FUS, GADD45A, GAL3ST1, GALNT14, GATD3, GDF15, GDI1, GEM, GEMIN4, GEMIN6, GET4, GFPT1, GINS2, GLRX5, GLT8D1, GNG11, GOLGA4, GP9, GPATCH4, GPRIN2, GRB14, GSR, GSS, GTF2H1, GTF2I, GTF3C2, H2AC18, H2AX, H2AZ1, H2BC15, H3-3A, H3-3B, H4C2, H4C3, H4C4, HADH, HAT1, HDGF, HDHD5, HERC4, HERPUD1, HEXIM1, HGD, HHIPL2, HILPDA, HINFP, HINT2, HIRA, HMGB1, HMGB2, HMGB3, HMGN2, HMMR, HNRNPA2B1, HNRNPA3, HNRNPAB, HNRNPD, HNRNPH3, HNRNPR, HOMER1, HSP90B1, HSPA5, HYAL2, IARS2, ID1, IER5L, IFRD1, IFRD2, IFT25, IGF2BP1, IGFBP3, IGFLR1, IL11, INHBB, IQCE, ISOC1, ITGB1, JAG1, KANK2, KCTD1, KIAA2013, KIF20A, KIF22, KIF23, KIF2C, KIFC1, KLHL21, KLHL23, KNSTRN, KNTC1, KPNA2, KRT18, LAMB3, LAMTOR2, LAPTM4B, LARP1, LAS1L, LBR, LGR4, LIG1, LMNB1, LMNB2, LPP, LRATD1, LRR1, LRRC20, LSM14A, LTAP1, LTV1, LUC7L3, MAD2L1, MAFG, MAFK, MAGEA6, MALL, MANF, MAP1LC3B, MAP3K2, MAPK6, MAPRE1, MARVELD1, MAT2A, MBD2, MBNL2, MCM10, MCM2, MCM3, MCM4, MCM5, MCM6, MCM7, MCMBP, MDH1, MED10, METRN, METRNL, MFN2, MICA, MICB, MKKS, MLEC, MLPH, MND1, MNX1, MON1B, MORC4, MORF4L2, MPLKIP, MRPL12, MRPL16, MRPL19, MRPL35, MRPL38, MRPL39, MRPL46, MRPL57, MRPS11, MRPS12, MRPS25, MRPS26, MRPS34, MSH2, MSH6, MSL3, MT1B, MT1E, MT1F, MT1G, MT1H, MT1X, MT2A, MTHFD1, MYCBP, MYO5B, NAA38, NACC1, NASP, NCAPD3, NCAPG, NCAPH, NDC80, NDRG1, NDUFA2, NDUFA5, NDUFB10, NDUFC2, NECTIN2, NEK9, NET1, NETO2, NEU1, NFIA, NFS1, NIF3L1, NINJ1, NME3, NNMT, NOP16, NOP56, NQO1, NR1H3, NR2F1, NR2F2, NR4A1, NRIP1, NRP1, NSMCE4A, NUCKS1, NUCLEOLIN, NUDT5, NUF2, NUP205, NUP85, NUP93, NUPR1, OCIAD2, OSER1, OSGEP, PA2G4, PAICS, PAWR, PAXIP1, PBK, PBX1, PCLAF, PCNA, PCOLCE2, PCSK5, PEA15, PELO, PFAS, PFDN2, PHKB, PIF1, PIGO, PIGY, PIK3C2B, PIMREG, PIP4P1, PIR, PITPNA, PKP3, PLCE1, PLCXD1, PLEC, PLEK2, PLEKHB2, PLK1, PLK2, PMAIP1, PNN, POC1A, POLD1, POLD3, POLR2F, PON2, POP5, PPARG, PPP1R15A, PPP2R3C, PRKCZ, PRMT7, PRPF31, PRSS23, PSAP, PSMA1, PSMB10, PSMD1, PSME3IP1, PTCD1, PTCD3, PTMA, PTPRK, PTTG1, PWP2, PXMP2, PYCR3, QDPR, RAB15, RAB21, RAB22A, RAB5A, RAB9A, RACGAP1, RAD54L, RANBP1, RASSF7, RBBP7, RBM14, RBM18, RCC2, RDX, RECQL4, REEP5, RESF1, RFC2, RFC4, RFC5, RIT1, RMI2, RNASEH2A, RNF103, RNF114, RNF128, RNF43, ROCK2, RPA1, RPL39L, RPS26, RPS27L, RRAGC, RRM1, RRM2, RSL24D1, RSPO3, RTCB, RTN4IP1, RXYLT1, RYBP, SAC3D1, SAPCD2, SARAF, SAT1, SAT2, SCYL1, SDC1, SDHA, SDSL, SEC24A, SELENOH, SELENOK, SELENOS, SEPHS2, SERF1B, SERP1, SERTAD1, SET, SETX, SFXN4, SHC1, SIVA1, SKIC8, SLBP, SLC27A5, SLC38A1, SLU7, SMAD3, SMARCD1, SMARCD3, SMC1A, SMC4, SMO, SNAPC4, SNAPIN, SNRNP35, SNRNP70, SNRPD1, SP100, SPA17, SPAG5, SPAG9, SPC25, SPTSSA, SPTY2D1, SQSTM1, SRPK1, SRRT, SRSF10, SSBP4, SSR2, SSR3, SSRP1, STARD7, STAT1, STK40, STMN1, STX1A, SUCO, SUZ12, SWAP70, SYNCRIP, TACO1, TAMM41, TARDBP, TAX1BP1, TBC1D14, TBC1D15, TBCD, TCEAL9, TCF3, TDP1, TEDC2, TEFM, TES, TESC, TFAM, TFRC, TGOLN2, THAP8, THOP1, TIMELESS, TIMM10, TIMM21, TIMM50, TIPARP, TK1, TKT, TLE5, TMEM107, TMEM109, TMEM129, TMEM177, TNFAIP2, TNFRSF1A, TNS3, TOMM40, TOP2A, TOP2B, TOR3A, TPR, TPX2, TRIB3, TRIM26, TRIM6, TSFM, TSN, TST, TUBB4B, TUFT1, TVP23B, TYMS, UBA52, UBE2B, UBE2E3, UBE2H, UBE2T, UCHL5, UHRF1, UMPS, UPP1, USP32, USP39, VAV1, VMP1, VOPP1, VPS18, VPS37B, VPS37C, VTI1B, WDHD1, WDR54, XYLT2, YIPF5, YIPF6, YTHDF1, ZFAND1, ZFAND2A, ZNF165, ZNF195, ZNF394, ZNF438, ZNF622, ZNF629, ZWINT
